Source: Rummagene, which extracts columns of genes from supplementary tables. Genes are given as human symbols even where the study used another organism, and not in the table's order.

Genes (66): HSD17B2, LACTB2, MCAM, PLEKHS1, S100A4, THBS1, PLEKHA4, VAX2, CKB, PAX5, SLC7A7, EPB41L2, CNOT7, PPP1R1B, RASL11A, B3GALT5, HMGCS2, METRN, SARAF, FMNL2, TGFB1, CPVL, UGT2A3, MUC5AC, MTSS1, PLEKHB1, IRS2, PTPRK, NPSR1, CHPF, AGRN, ADRA2A, ALCAM, FZD3, RBP4, CD200, AMOT, CA2, LIMS2, CTSE, NECTIN1, SHH, FUT3, WFS1, CA12, NHERF2, GPX3, GPAT4, CDHR5, CEMIP, ANO1, FFAR4, KLK10, AOC1, AUTS2, ABCC4, HOPX, TACSTD2, COL6A1, MX2, EREG, HERC6, IGFBP2, PARP9, APLP1, LPCAT1
Column: joces-137-261914-TableS2.xlsx-1_RNA_Seq_RPM-NAME

Genes (62): PLEKHB1, CNOT7, TACSTD2, KLK10, CEMIP, EREG, CYP3A4, HOPX, MX2, S100A4, WIPF3, HAAO, FMNL2, SARAF, CHP2, AMOT, LYPD8, CA2, TGM2, MUC5AC, OAS2, ABCB1, ABCC4, ALCAM, CYBRD1, REN, C17orf78, PLEKHA4, CPVL, TGFB1, NPSR1, EPB41L2, SLC60A1, IFI6, FUT3, FABP1, PLEKHS1, ANO1, DPEP1, LRATD1, LACTB2, NR1H4, CEACAM6, PRSS2, PTPRK, HERC6, ANPEP, PAX5, MMP7, CEACAM7, PARP9, IFI44L, PCK1, GPAT4, IFITM3, TRPA1, BGN, FZD3, RASL11A, MALRD1, IFIT1, PKHD1
Column: joces-137-261914-TableS2.xlsx-2_WT_vs_KO-Name

Genes (52): KIAA0319, KCTD12, SLC7A7, SIRPA, GATM, THBS1, PDK1, SHH, SLC7A2, NPSR1, CREB3L2, GARIN5A, KIAA1549L, ALDH16A1, CXCR4, NEBL, SULT1C2, TACSTD2, SERPINB9, BCHE, IGSF1, ESAM, PCSK9, PKP1, MDK, ADGRF5, RAMP1, KIRREL1, GPX3, UGT2A3, PDGFB, EDF1, AKAP7, MCTP1, PKIB, CFAP221, CAV2, MUC5AC, HES6, HMGCS2, ST6GAL1, TNFAIP2, RASL11A, PTPRK, PLEKHB1, SLC23A3, CD55, AUTS2, CKB, PPARG, BLMH, BDKRB2
Column: joces-137-261914-TableS2.xlsx-3_KO_vs_KO_WT-Name

Genes (91): PDK3, NEUROG3, TNFAIP2, TACSTD2, MFHAS1, MMRN2, PRKACB, ALDH16A1, TMEM238, MTSS1, ZDHHC2, SNCG, TLCD4, PLEKHA4, TRIM28, GPC4, F5, AKAP7, KCTD12, BBC3, NAT14, C7orf57, ADRA2A, HOPX, MUC5AC, PROM1, MCTP1, CAV2, SERPINA1, XRCC4, PLEKHB1, CAPN9, AKAP12, BCHE, AFDN, SFT2D1, THBS1, GPAT4, ZNF567, SLC7A2, SLC4A4, ZNF585B, ZNF703, AUTS2, DMKN, C6orf120, PTPRK, KCNN4, SLC9A2, RIMKLA, HIPK2, CD55, AKR1B10, UGT2A3, MAGEA3, MIA, RGS2, PTPRM, CDC42EP5, EDF1, WFS1, AADAC, PAX5, TRABD2A, NOSIP, IGSF1, GPC3, SORBS2, PHF10, NEBL, B3GALT5, FGF19, HMGCS2, ITGB6, KIF26B, PKIB, RNASET2, CCAR2, SCEL, VNN1, ADAM8, PFDN6, UGDH, GPX3, NEB, CDH7, PPP1R1B, KIAA1549L, CFAP221, ZNF428, SLCO3A1
Column: joces-137-261914-TableS2.xlsx-4_KO_vs_KO_PD-Name

Genes (82): LAPTM5, FOXO3, PIM1, PCSK9, AADAC, SLC23A3, ALOX5, SNCG, ZDHHC2, COL18A1, ZNF585B, FREM2, RHBDL3, PGGHG, KLK15, IRF8, CCDC80, ADGRG6, NCS1, SERPINA1, PARM1, SESN1, ALCAM, CDYL2, TNFRSF11B, GALNT8, DMKN, NEB, ADAM8, PTPN13, NEURL1, ABCG1, KIF26B, MEGF6, SLC39A8, MUC5AC, CELSR1, SERPINB9, AUTS2, TMPRSS13, AKAP12, AFDN, TMEM181, PRKACB, SIRPA, CYP2S1, IFITM2, ATP2A3, TFF3, ZNF567, H2AJ, ZNF318, MMP7, PTK7, STIM2, CELA3A, EPN3, CFH, TXN, ZNF585A, PNRC1, ZNF292, KCNN4, KIAA1549, AQP3, PTPRN2, PROM1, C7orf57, LTBP4, SLCO3A1, HS3ST1, SLC7A7, UNC13D, UGDH, TNS1, B3GALT5, TLCD4, FOXJ1, LCE1E, DSP, ZNF704, KCNC4
Column: joces-137-261914-TableS2.xlsx-5_KO_PD_vs_KO_WT-Name

Paper: PMC11298714
